Source: Rummagene, which extracts columns of genes from supplementary tables. Genes are given as human symbols even where the study used another organism, and not in the table's order.

Genes (5): NOTCH3, JAG1, NOTCH2, JAG2, NOTCH1
Column: IJBMS-22-426.nxml--Gene_symbol
Caption: JAG2 and survivin (Metabion, Martinsried, Bavaria, Germany). The used primer sequences are described in **Table 1**  The primer sequences (5'-3') used in quantitative real-time polymerase chain reaction (qRT-PCR)β-actinNOTCH1NOTCH2NOTCH3JAG1JAG2Survivin

Paper: PMC6535203
